Paper: PMC11855732
Gene lists read by software from the paper's tables and supplementary files (Rummagene). Names were converted to human gene symbols, whatever the organism studied; row order is not kept.

Column: ijms-26-01726.nxml-Table_1-Number
Genes (20): BBS9 C12orf57 C2 C3 C4A C5 C6 C7 C9 CD82 CKLF MIEN1 NUCLEOLIN PLAC8 POLR3E POLR3F POLR3G POLR3H SUPT20H TBL1XR1
